Paper: PMC4098828
Source: Rummagene, which extracts columns of genes from supplementary tables. Genes are given as human symbols even where the study used another organism, and not in the table's order.

Column: v1.xml-Table_3-Unnamed_3
Genes (13): CCR9, G0S2, MSTN, TNF, CH25H, ATP2A1, CYP1A1, SULT6B1, EDN2, SLC16A9, CTSL, CYP1B1, AGT
